Gene lists read by software from the paper's tables and supplementary files (Rummagene). Names were converted to human gene symbols, whatever the organism studied; row order is not kept.

Genes (32): ABI1 AKAP12 ARFGAP2 ATP2A1 CD44 CD63 CFAP46 COG3 COL1A1 DUT FUT8 GEM GULP1 HDGF HEATR9 HSF2BP IQSEC1 ITGB2 LZTS1 NLRP13 NOP9 NR1D2 PSMC3IP SAP30BP SH3BP4 SLC3A2 SMNDC1 TNFAIP3 TNFRSF10B TSPAN3 ULK1 VAMP8
Column: main.nxml--Gene_name
Caption: to detect cellular factors involved in p-eIF4E regulation of the synthesis of viral proteins (**Table 2**)  Deferentially expressed host factors based on two rounds of proteomicsNameERC2HSPA9AHSGSLIRPTUBAL3MBPSTK26BAG2EIF4ECEMIPTELO2LAMB2DCKNXNFANCIEMDEIF2AMCMBPSRSF12HSPA4LEZROATSTK17BCWC22KPNA2A2MPCMT1ACTN2REXO2CCT6AFAIMCyclin-dependent kinases regulatory subunitKIAA1324LRPLP2FDX1LAMA4PAPSS2CDK12HAVCR1SRPRBKNTC1SERPINB9SRPRARWDD4TUT4C17orf75NSMCE1UQCRQSP140LTYMSGTF2E1DNAJA3TNFAIP3GLSABI1ASNSCFAP100SFNPOLR2DKDELC2ZPR1COTL1MAST3LPCAT1GARSNT5C2NOP9KRT1PPP4R2LZTS1ORC3EIF1AXKRT14TBC1D22BARFGAP2GNPNAT1HARS2FAM114A1HDGFCCDC97F2PLOD2EFHD2TMOD2DOCK10SLC25A6OSBPL6SH3BP4CTPS1IFI16PIRNCAPD3NUFIP2TMEM33SLC3A2LANCL2PRDX2IL1AMTCH1CSRP2MLLT11SAP30BPALDH1A2KRT10MKI67PPIL4NR1D2SLC1A4Cystathionine beta-synthaseTIGARPNISRPSPHCSRP1GLDCTNFRSF10BGK3PPrefoldin subunit 3HIST1H1ACDV3ANXA3TRMT11FKBP7ATP2A1NUCKS1RNF25NCAM1HSPB8PSAT1S100A8MMENBEAL1RAPH1KRT72Microtubule-associated proteinBHMT2GSDMAUAP1H2AFXDHX34PDLIM1CSTF2TSOS1DYNLT1PYGLAKAP12MED23SLC7A11SDC4TRIP6CTHDUTCYFIP2DICER1SLC29A1COL1A1P2RX3TP53I3B3GAT3SMNDC1CTPS2SH3BGRLH1F0SORBS1EXOSC1KRT5ZYXCRABP1COL1A2MARCKSMRPL18VTNBCAT1GULP1COG3TRPC4APRBP1UCHL1PRKAG1CA3GEMNLRP13MGARPHEATR9CEP290FUT8ULK1HSF2BPAPBB1IPRPS4CALML5CAMSAP2KRT16ABCA9CD44ZFAND2AMRTFBPLCL2CFAP46GRIA2TTNIQSEC1PSMC3IP

Genes (192): A2M ABCA9 ABI1 ACOT13 ACTN2 ADRM1 AHCTF1 AHNAK AHSG AIMP1 AKAP12 ALB APOA1 ARFGAP2 ARHGEF28 ARL6IP4 ATF3 ATP2A1 ATP5F1D ATXN2 BAG3 BCLAF1 BHMT2 BMS1 BNIP1 C11orf58 C17orf75 CA3 CALML5 CAMK1 CARMIL1 CASC3 CAST CCDC137 CCDC97 CD44 CDV3 CENPV CEP290 CFAP100 CFAP46 CHD1 CHERP CHM CKM CLDN1 CLK4 COG3 COL1A1 COL1A2 CPT1A CWC15 CWC27 CYBC1 DDI2 DNTTIP2 DSP DUT EIF2S2 ELL EMD EML4 EXOSC1 F2 FAM107B FAM117A FAU FBL FIP1L1 FUT8 GAR1 GDF15 GEM GFM2 GK3 GLUL GPATCH8 GRIA2 GRPEL1 GSDMA GULP1 H2AX HDGF HEATR9 HERPUD1 HMGA1 HSF2BP HSP90B1 HSPA5 IL1A INHBA INPP5K IQSEC1 IRGQ ISG20L2 ITIH2 ITPRIP JUP KRR1 KRT1 KRT10 KRT14 KRT16 KRT5 KRT72 LAMA3 LASP1 LSM12 LTF LZTFL1 LZTS1 MARCKS MBP METTL3 MFAP1 MKI67 MPHOSPH10 MRTFB NADK2 NDC1 NLRP13 NMD3 NOL7 NOLC1 NOP9 NR1D2 NSRP1 NUCKS1 NUDCD2 NUFIP2 NUP35 PDLIM1 PITPNB POLR2D PPP4R2 PRKAG1 PRR11 PSMC3IP PSMG2 PXN RABGGTB RAP1A RAP1B RBBP6 RBM15 RBM17 RBM5 RPLP2 RYBP S100A8 SAP30BP SELENOI SERBP1 SFN SH3BP4 SLAIN2 SLC35F6 SLC3A2 SLC7A11 SLIRP SMNDC1 SNRNP27 SQSTM1 SRA1 SRSF10 SRSF6 SURF2 TBC1D10A TF TMOD2 TMT1A TNFAIP3 TNFRSF10B TP53I3 TRNT1 TTLL2 TTN TXLNG UBAP2L ULK1 UQCC4 USP36 USP8 VAMP8 VAPB VTN WASF2 WDR46 YIPF5 ZFAND2A ZNF622 ZYX
Column: main.nxml--WT-V_Mock_1

Genes (186): ACOX1 ACSS2 ADAM10 ADGRG6 AKAP13 AMZ2 ANKRD13A ANLN AP2B1 APH1A APOE ARNT ASAP3 ATP5MK ATP6V0C ATP9B AURKB AXL BID BMP2K CACHD1 CALM1 CASP2 CAVIN1 CDH6 CEMIP CETN2 CETN3 CHURC1 CIZ1 COL11A1 COL5A2 COL7A1 COMMD4 COMMD9 COX11 COX7A2 COXFA4 CPD CPNE1 CSNK1A1 CSNK1D CSRP2 CTSA CTSB CTSD CTSL CYBRD1 CYP3A5 CYP51A1 DCBLD2 DNAAF10 DNAJC6 DSG2 DYNLRB1 EFNB2 ENOSF1 EP300 EPHB2 ERBB2 ERH FADS3 FASN FDFT1 FIS1 FN1 FNDC3B FSTL1 FYCO1 GALNT2 GFAP GHITM GNAI2 GNAO1 GOLM1 GPC1 HAVCR1 HELLS HLTF HMGCS1 HNF1B HSD17B7 IDI1 IFT25 IGF2R IGFBP3 INTS14 JAK1 LAMTOR2 LDLR LGMN LRP1 LSM14B MAGED2 MALT1 MANEA MCFD2 MET MGAT1 MICAL1 MICU2 MIEN1 MLF2 MLLT11 MOB3A MORF4L2 MRFAP1 MRPL12 MRPL34 MVD MYLK NCAM1 NDUFA13 NECAP2 NOTCH3 NPC2 NRG1 NUSAP1 OCLN OXR1 P2RX3 PAIP1 PARP12 PARS2 PEG10 PFDN6 PKD1 PKP2 PLAAT3 PLOD2 PRKAR1B PSAP PSMD10 PTK7 RAB3A RAB3D RAB43 RBMS2 RNF2 RPTOR RRAGB RRM2 RRP36 RTL8C S100A1 S100A6 SATB1 SCD SDC2 SDF4 SEMA7A SERF2 SERPINE1 SERPINE2 SKP1 SMARCA1 SOD2 SPG21 SQLE SRI STARD4 STAT1 STAT3 STRN3 STX12 SYTL4 TAF7 TCAF1 TEP1 TFRC THBS1 TIMM8B TK1 TMBIM1 TPM1 TRAPPC2L TRAPPC3 TSEN34 TSPAN3 TYMS UHRF1 USP11 VAMP7 WBP2 YIPF3 ZNF428
Column: main.nxml--Unnamed_5

Genes (193): ABHD16A ACE2 ACSS2 ACSS3 ANKRD13A ANXA4 ANXA5 APEH APOBEC3C ARNT ASRGL1 ATP6V0C AUP1 AURKAIP1 BDH2 CA2 CACHD1 CAPG CARMIL1 CCK CD63 CDHR2 CISD1 CLIC3 CLIC5 CMPK1 COG5 COG6 COL4A1 CORO1B CPNE1 CPPED1 CRELD1 CRYAB CTSA CYB5R3 DDB2 DECR2 DGKA DLD DLG5 DNAJC17 DOCK8 DPYSL2 EML1 ENO3 EPB41L1 EPCAM EPHB2 EPS8L2 ERAP1 ERBB2 ESD FABP4 FAHD1 FAM107B FHL2 FRMD4B GALT GDF15 GFAP GNAI1 GNPDA1 GNS GPC4 GRB7 GSK3B H1-4 HADHA HADHB HIP1R HNF1B HPCAL1 HS1BP3 HSD17B11 HSD17B2 HSPA2 IGF2BP3 IGFBP3 INF2 INHBA ISYNA1 ITGA3 ITGB2 ITPR3 JADE3 LACTB2 LAMA3 LAMB1 LAMTOR2 LGALS3BP LGMN LMCD1 LMF2 LMNA LRPAP1 LSR MCU MDH1 ME2 MGLL MGST3 MICAL1 MPI MSI2 MTA3 MVP NADK2 NAPRT NCF2 NDRG1 NIPSNAP1 NIT1 NPC2 NPEPPS NRBP1 OCIAD2 OTUB2 OXR1 PARP12 PARVA PCYOX1 PCYT2 PDZK1 PGM1 PIPOX PKD2 PLEC PLIN3 PNP PODXL POFUT1 POGLUT1 PPP1R9B RAB11FIP5 RAB3D RALY RASSF8 RAVER2 RBBP9 RBPMS RECQL RHBDF2 RPS6KA1 RPS6KA3 RPS6KA4 RRAGB RRM2B RSRC2 RTL1 S100A1 S100A2 S100A4 S100A6 SCRN1 SCRN2 SEMA3C SERPINB1 SGSH SIGMAR1 SLC35F6 SLC4A2 SLC4A4 SND1 SPART SPATS2L SPTAN1 SPTBN1 SPTBN2 SRI SSH3 STARD4 STAT1 STAT6 STOM STXBP2 SYNGR1 SYNPO SYTL4 TEP1 TFG TGM2 THEM6 TIMCC TM7SF2 TPBG TRIQK TSPAN3 TTYH3 TXNRD2 UBAC2 VAMP8 VCL
Column: main.nxml--Unnamed_8

Genes (197): A2M ABCA9 ABI1 ACTN2 AHSG AKAP12 ALDH1A2 ANXA3 APBB1IP ARFGAP2 ASNS ATP2A1 B3GAT3 BAG2 BCAT1 BHMT2 C17orf75 CA3 CALML5 CAMSAP2 CCDC97 CCT6A CD44 CDK12 CDV3 CEMIP CEP290 CFAP100 CFAP46 COG3 COL1A1 COL1A2 COTL1 CRABP1 CSRP1 CSRP2 CSTF2T CTH CTPS1 CTPS2 CWC22 CYFIP2 DCK DHX34 DICER1 DNAJA3 DOCK10 DUT DYNLT1 EFHD2 EIF1AX EIF2A EIF4E ELAPOR2 EMD ERC2 EXOSC1 EZR F2 FAIM FAM114A1 FANCI FDX1 FKBP7 FUT8 GEM GK3 GLDC GLS GNPNAT1 GRIA2 GSDMA GTF2E1 GULP1 H1-0 H1-1 H2AX HARS2 HAVCR1 HDGF HEATR9 HSF2BP HSPA4L HSPA9 HSPB8 IFI16 IL1A IQSEC1 KNTC1 KPNA2 KRT1 KRT10 KRT14 KRT16 KRT5 KRT72 LAMA4 LAMB2 LANCL2 LPCAT1 LZTS1 MARCKS MAST3 MBP MCMBP MED23 MGARP MKI67 MLLT11 MME MRPL18 MRTFB MTCH1 NBEAL1 NCAM1 NCAPD3 NLRP13 NOP9 NR1D2 NSMCE1 NT5C2 NUCKS1 NUFIP2 NXN OAT ORC3 OSBPL6 P2RX3 PAPSS2 PCMT1 PDLIM1 PIR PLCL2 PLOD2 PNISR POGLUT3 POLR2D PPIL4 PPP4R2 PRDX2 PRKAG1 PSAT1 PSMC3IP PSPH PYGL RAPH1 RBP1 REXO2 RNF25 RPLP2 RPS4X RWDD4 S100A8 SAP30BP SDC4 SERPINB9 SFN SH3BGRL SH3BP4 SLC1A4 SLC25A6 SLC29A1 SLC3A2 SLC7A11 SLIRP SMNDC1 SORBS1 SOS1 SP140L SRPRA SRPRB SRSF12 STK17B STK26 TBC1D22B TELO2 TIGAR TMEM33 TMOD2 TNFAIP3 TNFRSF10B TP53I3 TRIP6 TRMT11 TRPC4AP TTN TUBAL3 TUT4 TYMS UAP1 UCHL1 ULK1 UQCRQ VTN ZFAND2A ZPR1 ZYX
Column: main.nxml--Unnamed_11

Paper: PMC9827737
